Paper: PMC10101793
Source: Rummagene, which extracts columns of genes from supplementary tables. Genes are given as human symbols even where the study used another organism, and not in the table's order.

Column: crt-2022-251-Supplementary-Table-4.xlsx-S12_Table-S12_Table_Differentially_expressed_genes_between_responders_and_non-responders_to_pazopanib_and_durvalumab_combination
Caption: analysis between responders and non-responders revealed that CD19 was overexpressed in responders (Fig. 5F, **S12 Table**)
Genes (104): ABCB5, ADGRG2, ALOX15, ALX1, ANO9, ANXA3, AP1M2, ARHGAP45, ATP2A3, C3orf70, CD19, CD247, CD79A, CDC42BPG, CEACAM8, CES3, CHI3L1, CHMP4C, CLDN7, CNTF, COL17A1, CPA2, CPS1, DACT3, DEFA3, DENND2D, DOK7, EHF, ELK4, EPCAM, EPHA1, EPN3, EPS8L2, ESRP1, F11R, FAT2, FMO1, GLB1L2, GPR160, GPR39, GRHL2, GSTO2, HCN2, HEMGN, HID1, HOXD9, ID1, IGLL5, JCHAIN, KLHL41, KLK1, KREMEN2, KRT14, KRT16, KRT17, KRT6A, KRT80, LGI2, LSR, MATN3, MT1F, MT1G, MUC16, MUC6, MYO5C, NUTM2A, NUTM2D, NXT2, PKP3, PLEKHA7, PLP1, POF1B, PRLR, PRND, PRRG2, PRSS22, PRSS8, PTGER2, RAB9B, RASGRF2, RCAN1, RGN, SCAND3, SERPINB5, SFTPB, SLC27A2, SLC28A3, SLC8A2, SMIM18, SMPDL3B, SPINT1, SYTL1, TFCP2L1, TJP3, TMEM47, TMEM91, TRIM29, UNC13A, VCX, VCX2, WDR74, WT1, XDH, ZCCHC12

Column: crt-2022-251-Supplementary-Table-4.xlsx-S12_Table-Unnamed_1
Caption: analysis between responders and non-responders revealed that CD19 was overexpressed in responders (Fig. 5F, **S12 Table**)
Genes (103): ABCB5, ADGRG2, ALOX15, ALX1, ANO9, ANXA3, AP1M2, ARHGAP45, ATP2A3, C3orf70, CD19, CD247, CD79A, CDC42BPG, CEACAM8, CES3, CHI3L1, CHMP4C, CLDN7, CNTF, COL17A1, CPA2, CPS1, DACT3, DEFA3, DENND2D, DOK7, EHF, ELK4, EPCAM, EPHA1, EPN3, EPS8L2, ESRP1, F11R, FAT2, FMO1, GLB1L2, GPR160, GPR39, GRHL2, GSTO2, HCN2, HEMGN, HID1, HOXD9, IGLL5, JCHAIN, KLHL41, KLK1, KREMEN2, KRT14, KRT16, KRT17, KRT6A, KRT80, LGI2, LSR, MATN3, MT1F, MT1G, MUC16, MUC6, MYO5C, NUTM2A, NUTM2D, NXT2, PKP3, PLEKHA7, PLP1, POF1B, PRLR, PRND, PRRG2, PRSS22, PRSS8, PTGER2, RAB9B, RASGRF2, RCAN1, RGN, SCAND3, SERPINB5, SFTPB, SLC27A2, SLC28A3, SLC8A2, SMIM18, SMPDL3B, SPINT1, SYTL1, TFCP2L1, TJP3, TMEM47, TMEM91, TRIM29, UNC13A, VCX, VCX2, WDR74, WT1, XDH, ZCCHC12

Column: crt-2022-251-Supplementary-Table-3.xlsx-S9_Table-S9_Table_Differentially_expressed_genes_between_responders_and_non-responders_to_pazopanib-based_treatment
Caption: log2 fold change > 1 in responders (responder DEGs) and non-responders (non-responder DEGs), respectively (**S9 Table**)
Genes (201): ABCA7, ABLIM2, ADAMTS15, ADCY3, ADGRV1, ALOX15, ALX1, AMPD1, ANKRD62, ANO9, ANXA3, AP1M2, AP2S1, AQP3, ARG2, ARL6IP4, ARPC1A, ASB11, ATF5, AVIL, BAIAP3, BCAS1, BCAS4, BICC1, BICDL1, BTLA, C2orf15, CALM3, CATSPERB, CCDC116, CD247, CD38, CD48, CD79A, CDK4, CDS1, CEACAM6, CENPB, CFAP300, CFAP54, CHMP4C, CHRM2, CLDN7, CLUL1, CNMD, COL17A1, COL19A1, COL6A2, COL9A1, COLGALT2, CORO1A, CPA2, CPS1, CRYBB2, CST1, CXADR, DISP3, DOK7, DRC8, DSP, EAF2, EEF1AKMT3, EFEMP2, EGLN1, EHF, ELAPOR1, ELOVL7, EMILIN3, EPCAM, EPHA1, EPN1, EPN3, ESRP1, ESRP2, F11R, FABP6, FGF5, FMO1, FOXE1, FSTL4, GALR2, GPR160, GRAMD2B, GRHL3, GRIA2, GSTO2, HBB, HBG1, HBG2, HDGF, HEMGN, HIC1, HID1, HLA-DQB1, HOXA4, HOXD9, HRC, ID1, IGFBP3, IGLL5, IK, IL13RA2, ITGB3, JCHAIN, KCNT1, KIAA0319, KLHL41, KREMEN2, KRT14, KRT17, KRT5, KXD1, LAX1, LCK, LGALS2, LONP1, LSR, LTF, MAL2, MARVELD2, MATN3, METTL1, MMP7, MRPS34, MSN, MT1F, MUC6, MYH4, MZB1, NKX6-2, NR1H4, NR2F6, OGDH, ORM1, OS9, PFDN2, PIM2, PIWIL1, PLAC1, PLIN2, PLP1, POF1B, POTEG, POTEH, POTEM, POU2AF1, PPBP, PROM2, PRRG2, PRSS8, PTPRN, RASSF8, RCAN1, RFLNB, RILPL1, RPE65, RTN4RL1, SCG2, SEMA4A, SERPINB9, SFN, SGCD, SH2D3A, SHISA2, SIDT1, SIM1, SLAMF7, SLC17A8, SLC8A2, SMPDL3B, SNX22, SORL1, SPATS2L, SRD5A3, STC1, SUCO, TAP2, TBC1D19, TBX2, TC2N, TENT5A, TENT5C, TFCP2L1, TJP3, TLL1, TM7SF2, TMEM31, TNR, TRIM49C, TRIML2, URI1, USF2, VCX, VCX2, VCX3A, XCR1, YBX1, ZCCHC12, ZCCHC17, ZNF165, ZNF33A

Column: crt-2022-251-Supplementary-Table-3.xlsx-S9_Table-Unnamed_1
Caption: log2 fold change > 1 in responders (responder DEGs) and non-responders (non-responder DEGs), respectively (**S9 Table**)
Genes (206): ABCA7, ABLIM2, ADAMTS15, ADCY3, ADGRV1, ALOX15, ALX1, AMPD1, ANKRD62, ANO9, ANXA3, AP1M2, AP2S1, AQP3, ARG2, ARL6IP4, ARPC1A, ASB11, ATF5, AVIL, BAIAP3, BCAS1, BCAS4, BICC1, BICDL1, BTLA, CALM3, CATSPERB, CCDC116, CCL4, CD247, CD38, CD48, CD79A, CDK4, CDS1, CEACAM6, CENPB, CFAP300, CFAP54, CHMP4C, CHRM2, CKS1B, CLDN7, CLUL1, CNMD, COL17A1, COL19A1, COL6A2, COL9A1, COLGALT2, CORO1A, CPA2, CPS1, CRYBB2, CST1, CXADR, DISP3, DOK7, DRC8, DSP, EAF2, EEF1AKMT3, EFEMP2, EGLN1, EHF, ELAPOR1, ELOVL7, EMILIN3, EPCAM, EPHA1, EPN1, EPN3, ESRP1, ESRP2, F11R, FABP6, FGF5, FMO1, FOXE1, FSTL4, GAGE12I, GAGE2B, GAGE2C, GALR2, GPR160, GRAMD2B, GRHL3, GRIA2, GSTO2, HBB, HBG1, HBG2, HDGF, HEMGN, HIC1, HID1, HLA-DQB1, HOXA4, HOXD9, HRC, IGFBP3, IGLL5, IK, IL13RA2, ITGB3, JCHAIN, KCNT1, KIAA0319, KLHL41, KREMEN2, KRT14, KRT17, KRT5, KXD1, LAX1, LCK, LGALS2, LONP1, LSR, LTF, MAL2, MARVELD2, MATN3, METTL1, MMP7, MRPS34, MSN, MT1F, MUC6, MYH4, MZB1, NKX6-2, NR1H4, NR2F6, OGDH, ORAI1, ORM1, OS9, PFDN2, PIM2, PIWIL1, PLAC1, PLIN2, PLP1, POF1B, POTEG, POTEH, POTEM, POU2AF1, PPBP, PRICKLE4, PROM2, PRRG2, PRSS8, PTPRN, RASSF8, RCAN1, RFLNB, RILPL1, RPE65, RTN4RL1, SCG2, SEMA4A, SERPINB9, SFN, SGCD, SH2D3A, SHISA2, SIDT1, SIM1, SLAMF7, SLC17A8, SLC8A2, SMPDL3B, SNX22, SORL1, SPATS2L, SRD5A3, STC1, SUCO, TAP2, TBC1D19, TBX2, TC2N, TENT5A, TENT5C, TFCP2L1, TJP3, TLL1, TM7SF2, TMEM31, TNR, TRIM49C, TRIML2, URI1, USF2, VCX, VCX2, VCX3A, XCR1, YBX1, ZCCHC12, ZCCHC17, ZNF165, ZNF33A

Column: crt-2022-251-Supplementary-Table-2.xlsx-S3_Table-Unnamed_1
Caption: somatic copy number alterations (SCNAs), and fusion transcripts in all 35 patients (Fig. 1, **S3 Table**)
Genes (2362): AAAS, AACS, AAR2, ABCA13, ABCA6, ABCB1, ABCB11, ABCC12, ABCC4, ABCC6, ABCG1, ABI3, ABR, ABRA, ABRAXAS2, ACACB, ACADS, ACAN, ACBD3, ACO1, ACOX1, ACOX3, ACP4, ACSBG2, ACTL8, ACTN2, ACTR3, ACTR6, ACVR1C, ACVRL1, ADAM20, ADAM21, ADAM23, ADAM29, ADAM33, ADAMTS10, ADAMTS13, ADAMTS14, ADAMTS17, ADAMTS20, ADAMTS3, ADAMTSL3, ADARB2, ADAT3, ADCK5, ADCY1, ADCY4, ADCY7, ADD2, ADGRA3, ADGRB1, ADGRB3, ADGRF1, ADGRG1, ADGRG4, ADGRG7, ADGRL1, ADGRL3, ADGRV1, ADORA3, ADPRH, ADPRS, ADRA1B, ADRA2A, ADRA2B, ADSS1, AFDN, AFF2, AFG2A, AGAP2, AGO4, AGRN, AGTPBP1, AHCTF1, AHCY, AHDC1, AHI1, AHNAK, AICDA, AJM1, AK7, AKAP4, AKNAD1, AKT3, ALK, ALKBH6, ALKBH7, ALMS1, ALOX12B, ALPL, AMBRA1, AMER3, AMIGO3, ANAPC1, ANAPC7, ANGPTL3, ANK1, ANK3, ANKK1, ANKRD12, ANKRD26, ANKRD27, ANKRD31, ANKRD33, ANKRD34B, ANKRD36, ANKRD36C, ANKRD60, ANO2, ANO8, ANOS1, ANTXRL, ANXA10, AOC1, AP1G2, AP1M1, AP3B1, APBA1, APBB1, APC, APOA5, APOB, AQP1, AQP12B, AQR, AR, ARAP2, AREL1, ARFGEF1, ARFRP1, ARHGAP11A, ARHGAP21, ARHGAP22, ARHGAP27, ARHGAP35, ARHGAP42, ARHGAP45, ARHGEF10, ARHGEF11, ARHGEF18, ARHGEF2, ARHGEF40, ARID1B, ARID5A, ARL6IP4, ARMC1, ARMC2, ARMC5, ARMC9, ARMCX4, ARPP21, ARSG, ASAP2, ASB15, ASB8, ASCC2, ASPM, ASXL1, ASXL3, ATAD3B, ATAD3C, ATCAY, ATG4B, ATOSA, ATP10A, ATP10D, ATP1A2, ATP1A4, ATP2A1, ATP2A3, ATP2B3, ATP2C1, ATP5F1A, ATP5F1D, ATP6AP1, ATP8A1, ATRNL1, ATRX, AUTS2, AVL9, B3GNT6, B4GALNT4, B9D1, BAG3, BAG6, BARHL2, BAZ2A, BCAS2, BCAS3, BCL2L13, BCL6B, BCL9, BCLAF1, BCOR, BEST2, BICC1, BICRA, BIN1, BIRC6, BLNK, BLTP1, BLTP2, BLTP3B, BMP2, BMP2K, BNC1, BNIP3L, BOD1L1, BPI, BPIFB4, BPTF, BRCA2, BRWD1, BSG, BTBD19, BTBD7, BTBD8, BTC, BTG1, BTNL9, BUB1B, C10orf90, C14orf39, C16orf89, C1QTNF3, C1R, C1orf116, C1orf167, C1orf198, C1orf87, C22orf42, C2CD3, C2CD4A, C2CD4B, C4orf17, C5, C6, C6orf118, C6orf132, C6orf141, C8A, C9orf57, CA2, CA3, CA5A, CA6, CA7, CA8, CABS1, CACNA1C, CACNA1F, CACNA1S, CACNA2D2, CACNG7, CADM4, CAGE1, CAMSAP2, CAMSAP3, CAND2, CAP2, CAPN14, CAPN15, CAPN8, CARD11, CARM1, CARMIL2, CASK, CASKIN2, CASP5, CASP9, CASQ2, CASZ1, CATSPER4, CATSPERE, CATSPERT, CBL, CBLB, CBX8, CBY2, CC2D1A, CCAR2, CCDC102B, CCDC112, CCDC13, CCDC166, CCDC172, CCDC174, CCDC175, CCDC40, CCDC81, CCDC88A, CCDC97, CCER2, CCHCR1, CCL1, CCL24, CCN4, CCN6, CCNG2, CCNP, CCR6, CCSER2, CCT2, CD163L1, CD1D, CD1E, CD276, CD3G, CD48, CD5, CD6, CD86, CDC23, CDC42BPG, CDC7, CDH10, CDH12, CDH18, CDH19, CDH2, CDH3, CDH9, CDHR2, CDHR3, CDK11B, CDK20, CDK5RAP2, CDKL5, CEBPZ, CECR2, CELF1, CELF5, CEMIP, CENPB, CENPE, CENPQ, CEP104, CEP170B, CEP192, CEP290, CEP295, CEP57, CEP83, CES1, CES3, CFAP221, CFAP43, CFAP46, CFAP47, CFAP54, CFAP74, CFAP92, CFAP96, CFHR3, CFTR, CGRRF1, CHAT, CHD5, CHD8, CHD9, CHIA, CHRNA7, CHRNB4, CHST10, CHST3, CHST4, CHST8, CIAO3, CILP2, CISD3, CKB, CLCA4, CLCN6, CLCNKB, CLDN16, CLEC4F, CLEC4M, CLGN, CLIP4, CLNK, CLP1, CLPS, CLPTM1, CLYBL, CMC4, CMYA5, CNBD1, CNBD2, CNDP1, CNGA2, CNGA3, CNGB1, CNNM4, CNOT1, CNTN5, CNTNAP2, CNTNAP5, COASY, COBL, COG3, COG5, COL10A1, COL11A1, COL12A1, COL18A1, COL20A1, COL22A1, COL23A1, COL27A1, COL4A4, COL6A6, COL7A1, COL9A1, COL9A3, COPS6, COPZ1, CORIN, CP, CPA6, CPAMD8, CPD, CPEB4, CPM, CPNE6, CPS1, CPSF1, CPXM1, CPZ, CRACR2A, CREB5, CREBBP, CRHR1, CRISP3, CROCC, CRTC2, CRX, CRY2, CRYBG3, CSE1L, CSF1R, CSF2, CSF2RB, CSMD1, CSMD3, CSN2, CSPG4, CSTF2T, CTDNEP1, CTIF, CTNND2, CTSB, CTTN, CTU1, CUBN, CUL1, CUL7, CUL9, CUX1, CUZD1, CWC22, CWH43, CYFIP1, CYP11B1, CYP2B6, CYP2C19, CYP2S1, CYP4F2, CYP4F22, CYP4X1, DACT2, DAPK1, DCAF8L1, DCAF8L2, DCC, DCDC1, DCHS1, DCHS2, DCN, DCST2, DDN, DDX17, DEFB126, DEFB127, DENND1B, DENND4B, DENND4C, DEPTOR, DEUP1, DGKE, DGKQ, DHRS1, DHX36, DHX37, DHX8, DIAPH2, DICER1, DIP2A, DIPK1B, DIRAS1, DISC1, DISP1, DISP3, DKK2, DLEC1, DLGAP2, DLGAP3, DLL1, DLX3, DMD, DMRTA2, DMTF1, DMXL1, DNAAF3, DNAH11, DNAH14, DNAH17, DNAH2, DNAH3, DNAH7, DNAH9, DNAI1, DNAJC13, DNM3, DOCK1, DOCK11, DOCK6, DOCK8, DOP1B, DPF3, DPP4, DPPA4, DPYSL3, DRAM1, DRC1, DROSHA, DSC2, DSCAM, DSCAML1, DSG2, DSG3, DSP, DSPP, DST, DUOX2, DUSP5, DYNC1H1, DYRK1B, DYRK4, DYSF, DZIP1, DZIP1L, EAPP, ECHDC1, ECPAS, EDNRA, EED, EFCAB5, EFCAB6, EFCAB7, EFHC1, EFHD2, EFNA5, EFNB3, EFR3A, EGFL8, EGFR, EIF2AK2, EIF2AK4, EIF2S2, EIF3A, EIF5, ELAPOR1, ELAVL3, ELAVL4, ELK1, ELK3, ELOVL2, ELSPBP1, EMC1, EMID1, ENO4, ENOX2, ENPP3, EP300, EP400, EPHA3, EPHA5, EPHB2, EPHB6, EPHX1, EPPIN, EPPK1, EPRS1, ERBB4, ERC1, ERCC2, ERCC6L2, ERMARD, ERP27, ERVW-1, ESCO1, ESPNL, ESRP1, ETV6, EVI5, EVX2, EXD1, EXO1, EXOC3, EXOC3L4, EXOC4, EXOG, EXTL1, F2RL3, F5, F8, FAAH, FAAH2, FAH, FAM110C, FAM111A, FAM111B, FAM120A, FAM135B, FAM149A, FAM151A, FAM161B, FAM167B, FAM168B, FAM171B, FAM184A, FAM20A, FAM227A, FAM3D, FAM47A, FAM47C, FAM9A, FAN1, FANCB, FASLG, FASN, FAT1, FAT4, FBN1, FBN3, FBRSL1, FBXL17, FBXL4, FBXO34, FBXO40, FBXO47, FBXW4, FBXW8, FCGBP, FCRL1, FCRL4, FCRLA, FEM1B, FER1L6, FFAR4, FGA, FGD3, FGD5, FHIP1B, FHIT, FHOD3, FIBIN, FILIP1L, FIZ1, FKBP1C, FKBPL, FLG, FLNA, FLNB, FLNC, FLYWCH1, FMN2, FMNL2, FMO2, FMO4, FN1, FNDC1, FNDC11, FNIP2, FNTB, FOCAD, FOXD2, FOXE1, FOXN1, FOXR2, FREM2, FRG1, FRMD1, FRMD3, FRMD4A, FRMD7, FRMPD3, FSCN1, FSD1L, FSHR, FSIP2, FUT6, FXR2, FYB2, FZD3, FZD5, G3BP1, G6PC1, G6PD, GABRA1, GABRA5, GABRA6, GABRB2, GADD45G, GAGE10, GAK, GALC, GALNT10, GALNT3, GALNT6, GARIN4, GART, GAS2L2, GATB, GATC, GCLC, GCNT1, GCNT3, GDF7, GET4, GFPT1, GFRA3, GGACT, GGT7, GH1, GHITM, GIGYF1, GJB1, GJB3, GJC3, GK2, GLB1L3, GLI2, GLI3, GLI4, GLIS3, GLUD2, GLYATL3, GNA14, GNAL, GNS, GOLGA6A, GOLGA6L2, GOLGA6L4, GOLGA6L6, GOLGA8S, GON4L, GORAB, GP6, GPA33, GPANK1, GPATCH2, GPATCH2L, GPBP1L1, GPD2, GPM6A, GPNMB, GPR155, GPR39, GPRASP1, GPRASP3, GPS1, GPT, GRAMD2A, GRB10, GREB1, GRHL1, GRHL2, GRIK1, GRIK3, GRIK4, GRIK5, GRIN2A, GRIN2D, GRIPAP1, GRK5, GRK6, GRM2, GRM4, GRM8, GSDMD, GSE1, GSG1L, GSTA2, GSTT1, GTF2IRD1, GTF3C2, GTF3C6, GTPBP1, GTPBP8, GUCY2D, GUCY2F, GUSB, GYG2, GYPB, H1-4, H1-5, H2BW1, H3C6, HACD2, HACL2, HAPLN3, HARS2, HBD, HCCS, HCFC1, HCN1, HCN2, HDAC1, HDAC2, HDAC4, HDAC6, HDAC7, HDLBP, HDX, HEATR1, HEATR3, HEATR4, HEATR5B, HECTD1, HELB, HELZ, HELZ2, HERC3, HERC5, HERPUD2, HHAT, HIBADH, HIP1R, HIPK3, HIRIP3, HIVEP3, HLA-C, HLA-DQA1, HLA-DRB1, HMBS, HMCN1, HNF4A, HNRNPH2, HOOK2, HOXA4, HOXC11, HOXD9, HPS4, HRH1, HS3ST2, HS3ST4, HS6ST2, HSD11B1, HSD17B1, HSD17B10, HSP90B1, HSPA6, HSPA8, HSPG2, HTR3A, HTR4, HTR5A, HUWE1, HYAL3, HYDIN, ICA1L, ICE2, IDH3G, IFNAR1, IFNGR1, IFNL3, IGF1R, IGF2R, IGFALS, IGFBP2, IGFBP7, IGFN1, IGSF1, IGSF22, IGSF3, IGSF8, IGSF9B, IHO1, IKZF3, IL2, IL2RA, IMMP2L, INHBB, INO80, INPP4B, INPP5D, INPP5E, INSM2, INSYN2B, INTS2, INTS7, INVS, IP6K3, IPCEF1, IPO11, IQCB1, IQCE, IQCK, IQGAP1, IQGAP3, IQSEC1, IQSEC2, IRF2BP1, IRF2BP2, IRF3, ISCU, ISM1, ITGA3, ITGA7, ITGA8, ITGA9, ITGB4, ITGB5, ITIH3, ITLN2, ITPR1, ITPR2, ITPR3, ITPRID2, JAG1, JAG2, JAK1, JAKMIP1, JAKMIP2, JAZF1, JDP2, JKAMP, KALRN, KANK1, KASH5, KAT2B, KAT6A, KCNA5, KCNC2, KCND1, KCND2, KCNH3, KCNH8, KCNIP4, KCNJ12, KCNJ2, KCNJ9, KCNK4, KCNK7, KCNN2, KCNN3, KCNN4, KCNQ2, KCNQ3, KCNV2, KCTD18, KCTD19, KDM3A, KDM4E, KDR, KEAP1, KHK, KIAA0586, KIAA1549L, KIAA1586, KIAA1958, KIDINS220, KIF20B, KIF21A, KIF22, KIF24, KIF26A, KIF27, KIF3A, KIF3C, KIF5C, KIFAP3, KIR3DL1, KIR3DL2, KIR3DL3, KIT, KLC2, KLF1, KLF10, KLF14, KLF6, KLHL12, KLHL2, KLHL20, KLHL38, KLHL6, KLK15, KLK4, KLK8, KLRC3, KLRC4, KMO, KMT2C, KMT2D, KMT5A, KMT5B, KNDC1, KPRP, KRT13, KRT14, KRT16, KRT18, KRT33A, KRT4, KRT6A, KRT6B, KRT71, KRT77, KRT84, KRTAP1-1, KRTAP10-6, KRTAP10-9, KRTAP13-2, KRTAP26-1, KRTAP4-1, KRTAP4-2, KRTAP5-10, KRTAP5-4, KRTAP9-2, KSR1, L1CAM, LAMA1, LAMA2, LAMA3, LAMA4, LAMA5, LAMB2, LAMC1, LAP3, LAPTM5, LARS1, LATS1, LCE2B, LCE5A, LCK, LCOR, LEMD3, LENG9, LEPR, LGALS16, LGR5, LHX5, LIG3, LILRA2, LILRA4, LILRB1, LIMCH1, LIMD1, LIMK1, LIN7C, LMTK3, LNPEP, LNPK, LOC102724971, LPCAT1, LPL, LRFN1, LRFN5, LRG1, LRIT1, LRIT2, LRP1, LRP12, LRP1B, LRP2, LRP3, LRP4, LRP8, LRPPRC, LRRC18, LRRC30, LRRC3B, LRRC40, LRRC4C, LRRC53, LRRC55, LRRC61, LRRC66, LRRC74A, LRRC9, LRRCC1, LRRIQ4, LSG1, LSM10, LTA, LTBP3, LTBP4, LTF, LTK, LVRN, LY75, MAB21L1, MAB21L4, MACF1, MACROH2A1, MAD1L1, MAD2L1BP, MAD2L2, MADCAM1, MAFA, MAG, MAGEA10, MAGEB16, MAGEC1, MAGED1, MAGEF1, MAGI1, MAML3, MAN1A2, MAN1C1, MAN2B1, MAP10, MAP2K3, MAP2K7, MAP3K10, MAP3K3, MAP3K4, MAP4K4, MAPK14, MAPK15, MARCKS, MAZ, MBD3L5, MBLAC2, MBOAT4, MBOAT7, MBTD1, MCC, MDGA2, MEAF6, MECOM, MED12, MED12L, MED15, MED23, MED26, MEF2D, MEGF10, MEGF11, MEGF6, MEGF8, MEI1, MEP1A, MESP2, MET, METAP1D, METTL13, METTL25B, METTL27, MEX3A, MFNG, MFSD2A, MGRN1, MICA, MICAL2, MICU1, MIDEAS, MIF4GD, MINDY1, MINK1, MKRN3, MKX, MLH1, MLPH, MLX, MMP11, MMP16, MMP24, MMP9, MMUT, MNDA, MOCOS, MOCS2, MORC1, MORC2, MORN3, MOSPD2, MPDZ, MPHOSPH8, MPHOSPH9, MPP2, MPZL2, MRC2, MRGPRX4, MROH2A, MROH6, MRPL20, MRPL23, MRPL38, MRPS9, MS4A6E, MSANTD4, MSH3, MSI1, MSR1, MST1, MTBP, MTCL1, MTG2, MTHFD1L, MTMR10, MTOR, MTRR, MTSS1, MTUS1, MUC1, MUC12, MUC16, MUC17, MUC19, MUC20, MUC3A, MUC4, MUC5B, MUL1, MUTYH, MVB12B, MXD3, MXRA5, MXRA8, MYBPHL, MYEF2, MYF5, MYG1, MYH1, MYH14, MYH2, MYH3, MYH4, MYH6, MYLK, MYO10, MYO16, MYO18A, MYO1B, MYO3A, MYO3B, MYO5C, MYO7A, MYO9B, MYOD1, MYSM1, MZF1, N4BP2, NACAD, NACC1, NALF1, NALF2, NAT14, NAV1, NAV3, NBEA, NBPF1, NBPF10, NBPF6, NCAM1, NCAPH2, NCDN, NCF4, NCKAP5, NCOR2, NCR3LG1, NDRG1, NDUFA12, NEB, NECAB3, NEK1, NELL1, NES, NEURL1B, NEUROD4, NEXMIF, NF1, NFATC3, NFIC, NFKB2, NFX1, NFYB, NHLH1, NHS, NIBAN2, NIBAN3, NID1, NIPBL, NLGN1, NLGN4X, NLN, NLRC5, NLRP11, NLRP2, NLRP8, NLRP9, NMRK2, NNT, NOL10, NOL4, NOP53, NOS1, NOTCH3, NOX5, NPHS1, NPIPB5, NPR1, NPSR1, NR1H2, NR5A2, NRAS, NRBP1, NRCAM, NRDC, NRK, NRP1, NRXN2, NRXN3, NSD3, NT5C1A, NT5C1B, NTRK2, NTSR1, NUAK2, NUDT10, NUDT16, NUP107, NUP210, NUP210L, NUP88, NVL, NWD2, NXPH4, NYX, OAS3, OAT, OBSCN, OCA2, OCIAD2, OCLN, OCSTAMP, OGDHL, OLFM3, OLFML2B, OLIG3, ONECUT1, OPA1, OPCML, OPHN1, OPLAH, OR10AG1, OR10G7, OR10H2, OR10H3, OR10K1, OR10P1, OR10V1, OR12D2, OR12D3, OR13F1, OR2A2, OR2G2, OR2K2, OR2L3, OR2T12, OR2T3, OR2T6, OR2T7, OR4C6, OR4D10, OR4D5, OR4K14, OR4K15, OR4N2, OR4X1, OR4X2, OR51B5, OR51E1, OR51M1, OR52I2, OR52R1, OR5AC2, OR5AR1, OR5L2, OR5M1, OR5M3, OR5M9, OR6C1, OR6C65, OR6S1, OR7C2, OR8K5, OR9G1, OR9Q2, ORAI3, ORMDL1, OSBP, OSBP2, OSMR, OTOG, OTOGL, OTOL1, OTOP1, OTUD7A, OTULIN, P2RY2, P4HA1, P4HA3, PABPC1, PABPC3, PADI1, PAGE1, PAH, PAK1IP1, PAK4, PAK5, PALB2, PALLD, PALM, PALM2AKAP2, PAN2, PAPLN, PAPOLA, PAPSS2, PAQR8, PARD6G, PARP4, PARP9, PARS2, PATJ, PATL2, PAX4, PCDH1, PCDH10, PCDH11X, PCDH11Y, PCDH15, PCDH17, PCDH9, PCDHA10, PCDHA2, PCDHA8, PCDHA9, PCDHAC2, PCDHB10, PCDHB12, PCDHB3, PCDHB8, PCDHGA1, PCDHGA4, PCGF2, PCK1, PCK2, PCMTD1, PCSK2, PCSK9, PCYT1A, PDAP1, PDE4D, PDE4DIP, PDGFRB, PDS5B, PDXK, PDZD2, PDZD9, PEAK1, PEAR1, PEG3, PEX1, PFKP, PGAP2, PHAF1, PHB2, PHF21A, PHF23, PHF3, PHIP, PHLDA1, PHTF1, PI4KA, PI4KB, PIEZO1, PIGG, PIGO, PIGU, PIGZ, PIK3C2B, PIK3CA, PIK3CB, PIK3CG, PIK3R4, PIP4P2, PIWIL1, PIWIL4, PKHD1, PKHD1L1, PKMYT1, PKP4, PLA2G4A, PLA2G4F, PLA2R1, PLAG1, PLCG1, PLCG2, PLCL2, PLD1, PLEC, PLEKHB1, PLEKHG1, PLEKHM1, PLEKHM2, PLIN3, PLIN4, PLIN5, PLK3, PLK4, PLN, PLPP7, PLXDC2, PLXNA1, PLXNB2, PLXNB3, PLXNC1, PNLIPRP3, PNMA2, PNN, PNPLA2, POF1B, POGLUT3, POLDIP2, POLR2A, POLR2L, POLR3E, POM121L12, PON3, POSTN, POTED, POTEF, POTEI, POU5F1B, PPAN, PPFIBP2, PPIAL4G, PPIL2, PPM1A, PPM1E, PPM1H, PPM1J, PPM1L, PPOX, PPP1R10, PPP1R14A, PPP1R21, PPP1R3F, PPP2R2B, PPP2R3A, PPP4R1, PPP6R2, PRAMEF12, PRC1, PRCP, PRDM13, PRDM2, PRDM5, PRDM8, PRDM9, PRELID3B, PREX2, PRICKLE2, PRKAR1A, PRKAR2B, PRKCB, PRKCSH, PRKDC, PRKG1, PRKG2, PRKRA, PRKX, PRL, PRMT5, PROKR2, PRPF3, PRPS2, PRPSAP2, PRR23E, PRR5-ARHGAP8, PRRC1, PRRC2A, PRRC2C, PRSS3, PRSS33, PRSS35, PRSS36, PRSS53, PRSS54, PRSS55, PRUNE2, PRX, PSD3, PSD4, PSG1, PSG11, PSG3, PSG4, PSG6, PSG7, PSIP1, PSKH2, PSMB4, PSMD11, PTCD2, PTCH1, PTEN, PTGER2, PTGFRN, PTGS2, PTH2R, PTK2B, PTPN13, PTPN14, PTPN18, PTPN21, PTPN23, PTPRD, PTPRK, PTPRO, PTPRQ, PTPRZ1, PUF60, PUM1, PUS7L, PWP1, PWWP2A, PXDN, PYCR1, PYGM, QPCT, QRICH2, QSOX1, RAB11FIP1, RAB8B, RAC3, RACGAP1, RAI14, RALBP1, RALGAPB, RANGAP1, RASA3, RASAL1, RASGRF1, RASSF1, RB1, RBBP4, RBBP6, RBL2, RBM19, RBMS2, RBMXL3, RBP3, RCOR3, RCSD1, RDH16, RECQL4, RELCH, RELL2, REP15, RERE, RET, RETREG1, RETSAT, REV3L, REXO1, RFTN2, RFX6, RGL1, RGN, RGS12, RGS19, RGS22, RHEB, RHOT2, RIMBP2, RIMKLB, RIN1, RINL, RIPOR1, RMND5A, RNASEL, RNF139, RNF144B, RNF149, RNF17, RNF183, RNF187, RNF20, RNF207, RNF6, ROCK1, ROCK2, ROR2, ROS1, RP1L1, RPGRIP1, RPL5, RPLP0, RPS3, RPS6KC1, RPSA2, RREB1, RSPO4, RSPRY1, RTL1, RTL9, RUNX2, RWDD2B, RXFP2, RXRG, RYR2, RYR3, S100A8, S100A9, S100Z, SACK1A, SACK1F, SACS, SAFB, SALL2, SALL4, SAMD9L, SAP130, SARM1, SARS2, SATL1, SBF1, SBNO2, SCAPER, SCARF1, SCG3, SCLT1, SCN2A, SCN5A, SCP2D1, SCRN2, SDK1, SDR39U1, SEC23A, SEC24B, SEC61A1, SECISBP2, SEL1L2, SELENOV, SELL, SEMA4B, SEMA5A, SEMA6D, SENP1, SENP8, SEPHS1, SERPINB4, SERPINB5, SERPINB7, SERPINE1, SERTAD4, SETD1B, SETD5, SF3B1, SF3B3, SFTPB, SGF29, SGK3, SGSM1, SH2D3A, SH3BP1, SH3BP2, SH3BP4, SH3BP5, SH3GL2, SH3PXD2B, SHANK1, SHC4, SHISA9, SHPRH, SHROOM2, SHTN1, SI, SIAH3, SIDT2, SIGLEC1, SIGLEC12, SIM1, SIN3B, SINHCAF, SIPA1L2, SIPA1L3, SIRAL1, SKAP2, SLC12A2, SLC12A3, SLC12A6, SLC12A7, SLC15A4, SLC16A10, SLC16A2, SLC17A2, SLC1A7, SLC22A10, SLC22A13, SLC22A17, SLC22A2, SLC22A24, SLC22A3, SLC25A1, SLC25A3, SLC25A39, SLC25A4, SLC25A42, SLC25A43, SLC26A11, SLC27A3, SLC28A2, SLC2A1, SLC34A1, SLC35F3, SLC35G6, SLC36A4, SLC39A11, SLC39A2, SLC39A6, SLC41A3, SLC43A1, SLC43A2, SLC45A3, SLC4A3, SLC5A6, SLC5A9, SLC6A3, SLC6A7, SLC6A8, SLC75A1, SLC8B1, SLC9A5, SLC9C2, SLCO1A2, SLCO2B1, SLCO4A1, SLCO4C1, SLFN14, SLIT1, SLIT2, SLITRK2, SLITRK3, SLITRK4, SMAD3, SMAD4, SMAP1, SMARCA1, SMARCA4, SMARCAD1, SMC2, SMC4, SMCR8, SMG1, SMIM20, SMIM22, SMIM23, SMTN, SNRPN, SNTA1, SNX18, SNX31, SNX32, SON, SORBS2, SORCS3, SORD, SOX11, SOX8, SP4, SPAG1, SPAM1, SPATA20, SPATA2L, SPATA31A6, SPATA31D1, SPATA31H1, SPATC1, SPEF2, SPEM2, SPEN, SPHKAP, SPINK5, SPOCD1, SPP2, SPRR3, SPTA1, SPTB, SPTBN4, SPTBN5, SRARP, SRPK3, SRSF4, SRSF5, SSBP1, SSBP4, SSC5D, SSH2, SSH3, SSTR1, SSTR5, ST3GAL5, ST7L, STARD9, STAT5B, STEAP1, STEAP3, STK25, STK3, STK31, STMN2, STOX1, STRADA, STXBP2, SUCLA2, SUCNR1, SUGCT, SUGP2, SUN1, SUSD2, SV2B, SVIL, SVOP, SYBU, SYCE3, SYNCRIP, SYNE1, SYNE2, SYNGR1, SYNM, SYNPO, SYT14, SYT6, SYT7, SYT9, SYTL4, SZT2, TAB3, TACC3, TAF1B, TAF3, TAF4B, TANC1, TAOK1, TAOK3, TARBP1, TAS1R3, TAS2R42, TAS2R46, TAX1BP1, TBC1D1, TBC1D20, TBC1D31, TBC1D32, TBC1D4, TBC1D7, TBK1, TBX15, TBX3, TBX6, TBXAS1, TCEAL6, TCERG1L, TCF20, TCHH, TCHHL1, TCP11L2, TDP1, TDRD1, TDRD5, TDRD6, TECPR2, TEKT4, TELO2, TENM2, TENM3, TENT4B, TET1, TET2, TEX14, TEX44, TFAP2D, TG, TGFBRAP1, TGIF1, TGIF2, TGIF2LX, TGM5, TGM7, TH, THADA, THAP2, THBS3, THEMIS, THSD1, THSD7B, TIAM1, TIE1, TIMCC, TIRAP, TLE2, TLR10, TLR2, TLR3, TLR8, TLR9, TM9SF4, TMC4, TMC5, TMC6, TMEM131, TMEM132E, TMEM170B, TMEM174, TMEM179, TMEM179B, TMEM184B, TMEM196, TMEM41B, TMEM63C, TMEM67, TMEM79, TMEM98, TMOD1, TMPRSS13, TMPRSS4, TMPRSS6, TMPRSS9, TMTC3, TNC, TNF, TNFRSF10A, TNFRSF11A, TNFRSF25, TNMD, TNR, TNXB, TOGARAM1, TOM1, TOM1L1, TONSL, TOP2B, TOPAZ1, TOPBP1, TOR1AIP1, TOR3A, TOX, TP53, TP53I13, TP53TG5, TPBG, TPH1, TPO, TPP1, TPPP2, TPSD1, TPTE, TRAF7, TRAFD1, TRANK1, TRAPPC11, TRAPPC12, TRAPPC6A, TRAPPC8, TRDN, TRHDE, TRIM24, TRIM3, TRIM32, TRIM35, TRIM43, TRIM49C, TRIM5, TRIM55, TRIM58, TRIM66, TRIM67, TRIO, TRIP11, TRIP12, TRMT10A, TRMT13, TRMT44, TRPC4AP, TRPC5, TRPC6, TRPC7, TRPM3, TRPM4, TRPM6, TRPV4, TSC1, TSHZ1, TSHZ3, TSKS, TSLIG3C, TSNARE1, TSPAN2, TSPOAP1, TSPYL1, TTC27, TTC39C, TTC7A, TTF2, TTLL10, TTLL9, TTN, TTYH2, TUBB4B, TUBG1, TULP4, TXNDC8, TXNIP, TYK2, UBA6, UBALD1, UBASH3A, UBE2QL1, UBE3A, UBE3B, UBE3D, UBFD1, UBL7, UBR1, UBR5, UBTF, UBXN11, UBXN6, UFL1, UGGT1, UGT1A10, UGT1A3, UGT2B10, UGT2B15, UGT2B28, UGT2B4, UGT2B7, UGT8, ULBP1, ULK4, UMOD, UMODL1, UNC13A, UNC13B, UNC45A, UNC5A, UNC79, UNC80, UNC93A, UPF1, UPK1A, UPK1B, UPP2, UQCRC1, URB1, URI1, USF3, USHBP1, USP13, USP14, USP22, USP24, USP33, USP38, USP4, USP42, USP7, USP9X, USP9Y, USPL1, UTP18, UTRN, VARS1, VASP, VAV1, VCP, VCPKMT, VEGFB, VIRMA, VN1R2, VN1R4, VOPP1, VPS13A, VPS13B, VPS13D, VPS16, VPS28, VPS45, VPS4B, VSTM1, VWA2, VWA3A, VWF, VXN, WAC, WASF3, WASHC2C, WBP1L, WDFY1, WDFY3, WDR13, WDR18, WDR19, WDR59, WDR6, WDR76, WDR81, WDR87, WDR90, WDR93, WNK2, WNK3, WRNIP1, WTAP, WWP1, XAB2, XBP1, XIRP2, XKR3, XKR4, XKR7, XPO4, XRCC4, XRN1, XRN2, YAE1, YIF1A, YIF1B, YJU2B, YTHDC2, YY1AP1, ZAN, ZAP70, ZBBX, ZBED4, ZBTB1, ZBTB20, ZBTB21, ZBTB24, ZBTB33, ZBTB8A, ZBTB9, ZC2HC1A, ZC3H11A, ZC3H12C, ZC3H13, ZC3H3, ZC3H8, ZC3HAV1, ZCCHC17, ZDHHC23, ZDHHC24, ZFAT, ZFHX3, ZFHX4, ZFP14, ZFP3, ZFP36L2, ZFP92, ZFYVE19, ZGPAT, ZKSCAN3, ZMYM6, ZNF135, ZNF143, ZNF169, ZNF17, ZNF175, ZNF2, ZNF205, ZNF208, ZNF227, ZNF235, ZNF236, ZNF284, ZNF285, ZNF311, ZNF324B, ZNF326, ZNF335, ZNF341, ZNF407, ZNF417, ZNF420, ZNF429, ZNF43, ZNF454, ZNF460, ZNF469, ZNF485, ZNF525, ZNF528, ZNF532, ZNF534, ZNF541, ZNF558, ZNF565, ZNF574, ZNF578, ZNF579, ZNF587, ZNF594, ZNF609, ZNF611, ZNF614, ZNF615, ZNF630, ZNF646, ZNF653, ZNF658, ZNF662, ZNF672, ZNF675, ZNF691, ZNF696, ZNF697, ZNF711, ZNF724, ZNF726, ZNF727, ZNF728, ZNF732, ZNF74, ZNF768, ZNF777, ZNF780A, ZNF786, ZNF787, ZNF79, ZNF804A, ZNF813, ZNF816, ZNF83, ZNF831, ZNF837, ZNF841, ZNF853, ZNF860, ZNF878, ZNF92, ZNRF3, ZP4, ZRANB1, ZSCAN18, ZSCAN29, ZUP1, ZXDA
